Paper: PMC13677529
Source: Rummagene, which extracts columns of genes from supplementary tables. Genes are given as human symbols even where the study used another organism, and not in the table's order.

Column: v1.xml-Table_1-Item_code
Genes (5): FAT1, ME1, ME2, ME3, PCDHGB7

Column: v1.xml-Table_2-Item_code
Genes (7): BRAF, KRAS, LZTR1, NRAS, PTPN11, RAF1, SOS1
